Paper: PMC12101010
Gene lists read by software from the paper's tables and supplementary files (Rummagene). Names were converted to human gene symbols, whatever the organism studied; row order is not kept.

Column: 10020_2025_Article_1268.nxml-Table_1-Gene_PTMs_or_gene_family
Genes (7): SIAH3, SOX4, FAU, BAP1, UHRF1, RGS2, ISG15

Column: 10020_2025_Article_1268.nxml-Table_2-Gene_Name
Genes (6): SKP2, USP7, ISG15, FAU, SPOP, UHRF1

Column: 10020_2025_Article_1268.nxml-Table_3-Gene_gene_family_or_protein_complex
Genes (7): IL17RB, UBE2E2, RGS2, CUL7, ASB4, TNFAIP3, USP5

Column: 10020_2025_Article_1268.nxml-Table_4-Protein_name
Genes (82): PSMD11, SMAD4, PEX14, MYSM1, PSMA5, LGR5, TGFBR2, PTRH2, TGFB1, PSMD7, STAMBPL1, UBE2T, PSMA2, MDM2, IDE, MAT2B, ITCH, PSME1, PCNA, USP15, PSMB4, SMAD3, UBE2E1, PSMD5, RIPK2, PSMD4, OTUB2, PSMA1, TAF10, PSMD10, STUB1, UBE2D3, RNF128, USP21, STAMBP, PSME2, UBE2C, UCHL1, UBE2L6, UBE2A, PSMB3, PSMB9, MUL1, USP8, UBE2L3, RSPO2, UBE2D2, OTUD5, BARD1, PSMB1, UBE2F, RNF43, UBE2D1, BECN1, RSPO4, TP53, CCNA2, SMURF2, UBE2M, RAD23B, RNF146, PSMA7, ATXN3, SMAD2, CCNA1, LGR4, USP25, AXIN2, RSPO1, TNKS, UBE2B, UBB, PSMB6, ZNRF3, UBE2G2, PSMB5, RSPO3, MDM4, BIRC2, TNFAIP3, SMAD1, SUDS3

Column: 10020_2025_Article_1268.nxml-Table_6-Expose_Plasma_protein
Genes (15): TNFAIP3, UBE2G2, RSPO1, BARD1, PSMA7, CCNA2, PSMB6, UBE2C, TP53, RSPO3, STAMBPL1, MDM4, ATXN3, USP21, TGFB1

Column: 10020_2025_1268_MOESM1_ESM.xlsx-Table_S1-Table_S1_Employed_SNPs_instruments_in_Mendelian_randomization_analysis
Genes (16): CCNA2, UBE2G2, USP21, UBE3A, UBE2C, ATXN3, MDM4, TNFAIP3, STAMBPL1, PSMA7, TP53, RSPO3, PSMB6, RSPO1, BARD1, TGFB1
